Paper: PMC8215576
Source: Rummagene, which extracts columns of genes from supplementary tables. Genes are given as human symbols even where the study used another organism, and not in the table's order.

Column: fcell-09-619842.nxml--Target_genes_pathways
Caption: MiRNAs facilitating the chrondrogenic differentiation of MSCs and their target genes are summarized in **Table 4**  MicroRNAs involved in chondrogenesis of MSCsSOX9LEF-1RXRαFOXO3ARALA/FZD6/GALNTL1, Wnt pathwayDaam1/ROCK1/DKK1, Wnt/β-catenin/TCF pathwayTRPS1/Mdm2DLL4, Notch signalingSMAD4HDAC2/8HDAC3CDK6BMPR2SAMD7ADAMTS-5FUT-1WntKLF10, TGF-β/SMAD and Ihh pathwayFGF2HDAC4
Genes (11): ADAMTS5, BMPR2, CDK6, FGF2, FOXO3, HDAC3, HDAC4, LEF1, SAMD7, SMAD4, SOX9
